Paper: PMC11790853
Source: Rummagene, which extracts columns of genes from supplementary tables. Genes are given as human symbols even where the study used another organism, and not in the table's order.

Column: 41538_2025_378_MOESM1_ESM.pdf-4-Unnamed_0
Genes (38): CYP2C19 HTR6 CYP3A4 CLK4 TUBA1A GALR3 BCHE S1PR2 PTGS1 DUSP3 RORA KCNH2 RAC1 CASP9 HSD17B1 DRD1 ADRA2A NOS2 PDE5A ADRA2C CLK1 CA6 MIF TUBB2B AHR CYP1A2 ADRA2B DRD5 EDNRB ALOX15 PDE3A CYP19A1 MAOA NR2F2 ABCG2 EDNRA ACHE HTR1B

Column: 41538_2025_378_MOESM1_ESM.pdf-5-LTB4R
Genes (38): SIGMAR1 TLR9 SLC6A4 PLIN1 ACHE CHRM4 APOBEC3G TYK2 NR3C2 ALOX5 RELA PTK2 HTR1A ESR1 PTGS2 DRD2 ADRA1D AR HTR5A NOS2 PLA2G1B HTR1E HNF4A HTR2A MAOB TAAR1 ABCB1 HTR3A PGR JAK1 CA13 CA4 RET HTR2C PTGS1 APOBEC3A BCL2A1 ESR2
